Source: Rummagene, which extracts columns of genes from supplementary tables. Genes are given as human symbols even where the study used another organism, and not in the table's order.

Genes (20): TBL1XR1 MIEN1 NUCLEOLIN C9 C3 C12orf57 C6 C5 POLR3E C7 C2 PLAC8 C4A SUPT20H POLR3G POLR3H CKLF POLR3F CD82 BBS9
Column: ol4c01642_si_001.pdf-6-Atom; ol4c01642_si_001.pdf-31-Atom_s

Genes (21): CD82 C12orf57 C4A POLR3G CDK5RAP1 MIEN1 C3 POLR3H POLR3F NUCLEOLIN C5 SUPT20H C7 TBL1XR1 PLAC8 CNOT11 C6 BBS9 C2 C9 CKLF
Column: ol4c01642_si_001.pdf-16-H41b

Paper: PMC11320654
